Source: Rummagene, which extracts columns of genes from supplementary tables. Genes are given as human symbols even where the study used another organism, and not in the table's order.

Genes (5): CBLB EFCAB11 MTSS1 PLEKHG1 YPEL5
Column: 41598_2021_Article_89087.nxml--Gene_name
Caption: synthesized by Invitrogen Biotechnology Co., LTD, China, and the sequences were shown in Table **4**  Quantitative Real-time PCR primersβ-actinREVERSEHLA-DRB1ReverseMUC1YPEL5CBLB

Genes (6): CBLB EFCAB11 KIAA0753 MTSS1 PLEKHG1 YPEL5
Column: 41598_2021_89087_MOESM5_ESM.docx-0-Gene_Name
Caption: Supplementary Table S4

Genes (5): HERPUD2 HLA-DRB1 MUC1 SPMIP7 TMTC2
Column: 41598_2021_89087_MOESM4_ESM.docx-0-Gene_Name
Caption: Supplementary Table S3

Paper: PMC8105344
